Paper: PMC11343061
Gene lists read by software from the paper's tables and supplementary files (Rummagene). Names were converted to human gene symbols, whatever the organism studied; row order is not kept.

Column: mmc1.docx-1-Gene_name
Genes (15): ACTB, APOC3, AREG, ASS1, CCL19, FABP4, GIP, IGFBP2, IL1R1, IL33R, JCHAIN, LY6E, MLN, MTTP, SCD

Column: mmc2.xlsx-Liver_DEGs-Unnamed_1
Genes (112): ABHD4, ACOD1, ACSS2, AGT, AP1S3, AREG, ARID5A, ATP7B, B3GALT2, BDKRB1, BDKRB2, BMPER, BOC, BST1, BTG2, C14orf132, CBX4, CCK, CCKAR, CDKN2B, CDO1, CHKA, CP, CREM, CSF3, DCDC2, DOCK9, DUSP8, DYNC1I1, EDN2, EGR1, ENPEP, EPS8L3, EREG, F2RL2, FGF23, FMOD, GABRA3, GADD45B, GAS2L1, GLRX, GPT2, HACD2, HECW2, HSP90AA1, IFT57, IFT80, IGFBP2, IL18, IL1R1, IL1R2, IL4I1, ITGB6, ITPKB, JUN, JUND, KIAA1549, KIF23, LIFR, LPAR6, LPIN1, LRRC58, MAMLD1, MAP3K8, MOGAT1, MYH15, MYO1A, NEDD9, NEU2, NOXO1, NR4A1, NRG2, NRSN1, NSUN7, PELI2, PLSCR1, PROK2, PTDSS1, RFFL, RHOBTB3, SCD, SCN4A, SCN5A, SERPINA10, SGSM3, SIK1, SLC13A2, SLC25A30, SLC25A43, SLC26A1, SLC38A2, SLC41A1, SMAD1, SMYD1, SOCS3, TBC1D16, TEN1, TGFB3, TGM4, TLCD1, TMEM255A, TMEM41B, TNFRSF1B, TNFRSF6B, TRPM5, TTLL5, UCHL1, UGT8, VMA12, VNN1, WDR86, ZFP36L1

Column: mmc2.xlsx-Duodenum_DEGs-Unnamed_1
Genes (135): ABCB11, ACAD11, ACOX2, ADAMTS1, ADAMTSL5, ADH1C, ADH6, AGR2, AICDA, AIFM2, ALDOB, ANKRD33B, AREG, ARID3C, ART1, ASS1, B3GNT7, C5, CAPN9, CAT, CCL19, CCL20, CD72, CD79B, CDA, CDC6, CDKN1A, CEBPB, CELSR2, CEMIP, CHAC1, CHTF8, CNIH3, CPS1, CRISPLD2, CTLA4, CTSE, CUBN, CXCR5, CYP2C18, CYP2U1, CYP3A5, DDIT4, DGAT2, DGUOK, DHRS3, DIAPH3, DIO2, DRD5, DUSP4, EPHA2, F2RL3, FABP6, FAM3D, FBP1, FETUB, FKBP5, FOSB, FST, FSTL4, G6PC1, GAL3ST2, GINS1, GYS2, HAAO, HVCN1, IFT57, IL17REL, IL21R, IL22RA2, IL4I1, IMPG2, ITGB7, KCTD4, KIF24, KLF5, LAG3, LRIG3, LY6E, MAFF, MCM3, MCM5, MFSD2A, MME, MT4, MTHFD2, MYH15, MYOM1, NEU4, NMRK2, NOX1, NPM3, NR4A1, NR4A2, NR4A3, NRG4, P2RX5, PATL2, PAX5, PCSK4, PENK, PLAC8, PLK3, POSTN, RASAL1, RGS20, RLN3, SCN5A, SLBP, SLC10A2, SLC25A1, SLC26A9, SLC4A10, SLC7A3, SOCS3, ST6GALNAC2, STARD5, STC2, STEAP4, STING1, SUCNR1, TC2N, TCEA3, TM4SF19, TMC2, TNFAIP2, TNFRSF11B, TNFRSF8, TNFSF8, TRAIP, TTR, UBXN11, VEGFD, ZC3H12C, ZP3

Column: mmc2.xlsx-Jejunum_DEGs-Unnamed_1
Genes (30): ADGRD1, AMY2A, APLN, APOC3, ARHGAP44, C5, CALCA, CDO1, CEBPD, CENPM, CTRC, FDPS, GIP, IFT57, IMPG2, JCHAIN, LYG2, MLN, MYH15, NQO1, NR4A1, OASL, PLAU, PLD5, PNLIPRP1, RYR2, SLC4A10, SOAT1, SOCS3, USP43

Column: mmc2.xlsx-Ileum_DEGs-Unnamed_1
Genes (160): AASS, ABCA10, ACE, ACKR4, ACOX2, ACTA1, ACTG2, ACVR1C, ADAM12, ADAMTS15, ADAMTS20, ADAMTS4, ADAMTS5, ADGRF5, AGTR1, ANGPTL2, ANGPTL5, ANO6, AQP1, AQP3, ARHGAP44, BAMBI, C12orf75, C5, C7, CACNA1G, CALHM5, CAPN6, CAV2, CBLN1, CCDC3, CCN4, CDO1, CEBPB, CFAP97D1, CHRM2, CLCA1, COL28A1, COL8A1, COL8A2, CORO6, CREB3L3, CRHBP, CRYAB, CTXN1, CYP1B1, CYP3A5, DACT2, DDIT4, DHDH, DMGDH, DSEL, EEF1A2, EGLN3, ELMOD1, ELN, EMILIN2, EPHX4, F13A1, FABP4, FAM13C, FANCF, FAT2, FBLN7, FIBIN, FKBP5, FMO3, FOXC1, FOXI2, FOXO6, FRZB, G0S2, GALNT17, GCGR, GJA5, GRIK1, HAAO, HAPLN3, HHLA2, HTR2B, IFT57, IGFALS, IGFBP2, IL1R2, IL33R, ISM1, ISYNA1, KLF9, LHX6, LMO3, LPIN1, LPL, LRRC58, LVRN, MAB21L1, MFAP5, MMP1, MMP28, MTTP, MYH15, MYL9, MYOC, NEIL3, NFASC, NLGN3, NOS1, NPR3, NR0B2, NRSN1, NT5DC2, NTN1, ONECUT3, OPTC, PCOLCE2, PENK, PLA2G12B, PLCD3, PLEKHS1, PLIN1, PNPLA3, PPDPF, PRKAR2B, PRRX1, PTGER3, RASL11A, RBM24, RBP7, RET, RIPPLY3, RNF212, SCARA5, SCD, SEMA3D, SEMA5B, SEMA6C, SERPINF1, SHISAL1, SLC1A6, SLC2A12, SLC9A3, SLN, SMPX, SNTA1, SOD3, SRD5A1, SSTR2, ST6GALNAC1, TAC1, TCF15, THRSP, THY1, TMEM158, TMEM37, TMT1A, TPPP3, VEGFD, VILL, WNT2, XKR9, ZBTB32
